Gene lists read by software from the paper's tables and supplementary files (Rummagene). Names were converted to human gene symbols, whatever the organism studied; row order is not kept.

Genes (19): PTK2B, FRMD4A, NME8, NDUFAF6, TOMM40, INPP5D, MEF2C, MTHFD1L, CASS4, CD2AP, TREML2, ECHDC3, EPHA1, ABCA7, PICALM, BIN1, CR1, SPPL2A, SCIMP
Column: 97320630014167.nxml--Gene
Caption: three-stacked 3D CAE network were relevant on CAD Dementia dataset. The extracted learnt features (**Table 2**)  Effect of candidate SNPs for the conversion of mild cognitive impairment to Alzheimer's disease*AlleleABCA7ADAMST20BIN1CASS4CD2APCR1ECHDC3EPHA1FRMD4AINPP5DMEF2CMS4AMTHFD1LNDUFAF6NME8PICALMPTK2BSCIMPSPPL2ATOMM40TREML2*Note: HRs was calculated with uni-variate Cox proportional hazard model with adjustment for age and gender.Abbreviations: ACE -the Fundacio ACE from Barcelona - ADC, Amsterdam Dementia Cohort; AgeCoDe - German study on Aging, Cognition and Dementia in primary care patients; Chr - chromosome; DCN - German Dementia Competence Network; HR -hazardratio; σHR - hazard ratio standard deviation; I2 - heterogeneity index; SNP - single-nucleotide polymorphism.

Paper: PMC6016757
